Gene lists read by software from the paper's tables and supplementary files (Rummagene). Names were converted to human gene symbols, whatever the organism studied; row order is not kept.

Genes (28): CD247 CD6 CD69 CFAP263 DDX20 EIF2B1 ERAP1 FBXO5 FKTN GTF2H1 HNRNPL HSD3B1 JTB KIF20B KL MAPRE1 MINPP1 MPHOSPH9 MRPL32 NAA15 PCSK7 PLCE1 POLR2B SREBF1 STX2 TTK VDAC3 ZMAT5
Column: pone.0123047.s003.xlsx-Table_S2_C5_CC_trt_5_-_trt_0-Unnamed_151

Genes (27): CCND2 CD2AP CD63 CD70 DDX21 EMP1 ERBB2 FLNA FLT1 GTF2H4 HS3ST1 HSD3B2 IRAG1 JUP KIN KLK5 MAPT MOGS MYO6 NAA16 PEX16 POLR2D PPP2CA SUMO1 SYTL1 TUBD1 ZRSR2
Column: pone.0123047.s003.xlsx-Table_S2_C5_CC_trt_5_-_trt_0-Unnamed_152

Genes (26): CCND3 CD69 CD72 DDX24 EPRS1 ERBIN FLNB FMOD GTF3C1 HSD3B1 HSPA1B IRAG1 KDELR1 KLHL7 KLK8 MARK4 MSTO1 NAP1L1 NBEA PIGA POLR1G POLR2E PPP2R1A SURF1 TAC3 TUBE1
Column: pone.0123047.s003.xlsx-Table_S2_C5_CC_trt_5_-_trt_0-Unnamed_153

Genes (26): CCNH CD70 CD79A CD79B DDX47 ERCC6 EREG FSCN1 FSTL1 GTF3C2 HSD3B2 HSPA9 KIF5A KPNA2 LALBA MEFV MSMO1 MTX2 NAP1L2 NCSTN PIGB POLR2J PPP6C TAMM41 TARS1 TUBG1
Column: pone.0123047.s003.xlsx-Table_S2_C5_CC_trt_5_-_trt_0-Unnamed_154

Genes (26): CD247 CD72 CD81 CDC23 DDX54 ERCC8 F13A1 FSCN2 FSTL3 GTF3C3 HSP90B1 HSPD1 KL KRR1 LBP MID1 MSRB3 MYO6 NAP1L3 NECAB3 PIGC POLR2L PPT1 TEP1 TIMM10 TUBGCP2
Column: pone.0123047.s003.xlsx-Table_S2_C5_CC_trt_5_-_trt_0-Unnamed_155

Genes (26): CD2AP CD79B CD82 CDC26 DDX56 ERO1A F2 FSCN3 FXYD6 GTF3C4 HSPE1 HTRA2 KREMEN1 LCAT MYH10 MYO7A NAP1L4 NCSTN NTSR1 P3H4 PIGF POLR3C PRDX3 TIMM13 TNF TUBGCP3
Column: pone.0123047.s003.xlsx-Table_S2_C5_CC_trt_5_-_trt_0-Unnamed_156

Genes (26): CD81 CD83 CDCA5 DEDD F2 F7 FYB1 GHRL GTF3C5 HTRA2 IFI16 KTN1 LECT2 LMO4 MYH6 NARF NCBP1 NDUFB8 OCRL PIGK POLR1G POLR3G PREX1 TIMM17A TNFRSF6B TUBGCP4
Column: pone.0123047.s003.xlsx-Table_S2_C5_CC_trt_5_-_trt_0-Unnamed_157

Genes (25): CD79A CD82 CD84 CDCA8 DEDD2 ELP1 FAAH FBLN1 GABARAPL2 GNLY GTF3C6 IDH2 LAMP1 LEP MT-ND1 MYH7 NCOA6 NECAB3 OPALIN PIGO POLR3H PRICKLE1 TIMM17B TNFSF10 TUBGCP5
Column: pone.0123047.s003.xlsx-Table_S2_C5_CC_trt_5_-_trt_0-Unnamed_158

Genes (26): CD83 CD8B CDC23 CDK2 FABP4 FBLN2 GAS2 GPC1 GUCY2D IDH3B ILF2 LAMP2 LGALS3BP LRCH4 MYH9 NCR1 NDUFA1 NPC1 OPRM1 PIGS POLR3K PRKCI TIMM23 TNFSF13B TUBGCP6 WHRN
Column: pone.0123047.s003.xlsx-Table_S2_C5_CC_trt_5_-_trt_0-Unnamed_159

Genes (25): CD84 CD96 CDC26 CDK4 DKC1 DRC4 FADS2 FBLN5 GPX3 GUCY2F IFI6 IMP3 LCT LGALS7 LYAR MYL3 NDUFA13 NPLOC4 OPTN PIGT PPARGC1A PRKD1 TIMM50 TPP1 UXT
Column: pone.0123047.s003.xlsx-Table_S2_C5_CC_trt_5_-_trt_0-Unnamed_160

Genes (25): CD8B CDC40 CDK6 DLG4 FARS2 FBN1 GFAP GREM1 H1-7 IMMT IMP4 LEMD3 LGALS8 MCM7 MYL4 NDUFA2 NFYA NRP1 PAK4 PIGU PPARGC1B PYCARD TIMM8B TPPP ZW10
Column: pone.0123047.s003.xlsx-Table_S2_C5_CC_trt_5_-_trt_0-Unnamed_161

Genes (25): CD96 CD99 CDCA5 CDK8 DLGAP5 FARSA FBN2 GRP GSN ING2 ISCU LILRB2 LIPE MACROH2A1 MCRS1 MYL5 NDUFA6 NFYB NSDHL PIGV PRKN PRPF31 PYDC1 TIMM9 TRH
Column: pone.0123047.s003.xlsx-Table_S2_C5_CC_trt_5_-_trt_0-Unnamed_162

Genes (24): CDCA8 CDK9 CEACAM4 DMC1 FARSB FCN3 GYPC HABP2 INTS1 KARS1 LMOD1 LOXL2 MACROH2A2 MDM2 MYL6 NDC1 NDUFA9 NFYC NT5C3A PCSK2 PIGY PTF1A RAB14 UBR5
Column: pone.0123047.s003.xlsx-Table_S2_C5_CC_trt_5_-_trt_0-Unnamed_163

Genes (25): CD99 CDK2 CEACAM5 CENPC DELE1 DMD FAS FGA GYS2 HAPLN1 HCLS1 INTS10 LRP1 LYZ MED1 MYL6B NDUFAB1 NKX2-1 NTSR1 PCSK5 PLP2 RAB3IP RB1 TMPO UNC119
Column: pone.0123047.s003.xlsx-Table_S2_C5_CC_trt_5_-_trt_0-Unnamed_164

Genes (25): CDK4 CEACAM4 CEACAM6 CENPE DNAH9 FBLN1 FGB HAP1 HBEGF HDAC1 INTS12 IQCN LRP12 MBL2 MED11 MYL9 NDUFB6 NKX2-5 OGN PCSK7 POLA1 RABGAP1 RBBP5 TOMM22 WARS1
Column: pone.0123047.s003.xlsx-Table_S2_C5_CC_trt_5_-_trt_0-Unnamed_165

Genes (25): CCAR2 CCN4 CDK6 CEACAM5 CEACAM8 CENPF DNAI1 FBLN5 FGF10 HAUS2 HDAC10 HDGF INTS2 LTC4S MED12 MEP1A MYL11 NDUFS1 NPAS2 OPRM1 PI4KA POLR2M RAP1GAP RBM14 TOMM34
Column: pone.0123047.s003.xlsx-Table_S2_C5_CC_trt_5_-_trt_0-Unnamed_166

Genes (25): CCN5 CDK8 CEACAM6 CELSR1 CEP290 DNAI2 FCRL2 FGF12 HDAC11 HDAC6 HPX INTS3 L2HGDH LY6D MED13 MEP1B MYO18B NDUFS2 NR6A1 ORMDL1 PICK1 POMT1 RASSF9 RELA TPR
Column: pone.0123047.s003.xlsx-Table_S2_C5_CC_trt_5_-_trt_0-Unnamed_167

Genes (25): CCN6 CDK9 CEACAM8 CHAF1A CHRM1 DNAJB9 FGB FGF16 HDAC2 HINT1 HTRA1 INTS4 LDHD LYVE1 MED14 MFNG MYO1A NDUFS3 NSRP1 OSTC PKMYT1 PRICKLE1 RERG RPA1 TRIM27
Column: pone.0123047.s003.xlsx-Table_S2_C5_CC_trt_5_-_trt_0-Unnamed_168

Genes (25): CELSR1 CENPC CHAF1B CHRM2 DNALI1 FGF17 FGF20 HDAC3 HIP1 HYAL1 INTS5 LETM1 MADCAM1 MED16 MIA MYO1C NDUFS4 NUAK2 P4HA1 PKN3 PSEN1 RGS3 RPAIN UCP3 WNT5A
Column: pone.0123047.s003.xlsx-Table_S2_C5_CC_trt_5_-_trt_0-Unnamed_169

Genes (25): CENPE CHM CHRM1 CHRM3 DNMT3A FGF18 FGF21 HDAC4 HSPB1 IDE INTS6 LONP1 MAEA MED17 MMP10 MYO3A NDUFS7 NUDT21 P4HB PLD1 PSEN2 RIC8B RSF1 UQCRB YARS1
Column: pone.0123047.s003.xlsx-Table_S2_C5_CC_trt_5_-_trt_0-Unnamed_170

Genes (24): CENPF CHRM2 CHRM4 CHRNA1 DOCK4 FGF2 FIBP HDAC5 IGFALS INA INTS7 LRPPRC MAL MED18 MMP13 MYO6 NDUFS8 NUFIP1 PCMT1 PLIN3 PTGER3 RPS3A RUVBL1 UQCRC1
Column: pone.0123047.s003.xlsx-Table_S2_C5_CC_trt_5_-_trt_0-Unnamed_171

Genes (24): CEP290 CHRM3 CHRM5 CHRNA2 DRD2 FGF20 FLT3LG HDAC6 IGFBP1 INCENP INTS8 MAN1A1 MAOB MED21 MMP2 MYO9B NDUFV1 NUP54 PDCD6 PPT1 QSOX1 RRP1B RUVBL2 UQCRH
Column: pone.0123047.s003.xlsx-Table_S2_C5_CC_trt_5_-_trt_0-Unnamed_172

Genes (24): CHAF1A CHRM4 CHRNA1 CHRNA3 DSN1 FGF21 FMO3 HDAC7 IK INTS9 KLHL27 MAN1A2 MARS2 MED22 MMP20 MYOM1 NECAB3 NUP98 PDIA2 PRNP RAB14 RUVBL2 SAP18 VDAC1
Column: pone.0123047.s003.xlsx-Table_S2_C5_CC_trt_5_-_trt_0-Unnamed_173

Genes (24): CHAF1B CHRM5 CHRNA2 CHRNA4 DSP FGF3 FMR1 HDAC8 IL12A IQGAP1 ISG20 MAN1B1 MCAT MED23 MMP3 NARF NECAP2 NXF3 PDIA3 PSEN1 RAC3 S100A12 SAP30 VDAC2
Column: pone.0123047.s003.xlsx-Table_S2_C5_CC_trt_5_-_trt_0-Unnamed_174

Genes (24): CHM CHRNA1 CHRNA3 CHRNA6 DYNC1I1 FGF4 FOLH1 HDAC9 IL12B IQGAP2 IVNS1ABP MAP3K12 MCL1 MED26 MMP7 NDE1 NEU4 OGG1 PDIA4 PSEN2 RAE1 S100A7 SCAF11 VDAC3
Column: pone.0123047.s003.xlsx-Table_S2_C5_CC_trt_5_-_trt_0-Unnamed_175

Genes (23): CHRNA1 CHRNA2 CHRNA4 CHRNA7 DYNC1LI2 FGF5 FOLR1 HES6 IL13RA2 IVL JAZF1 MAP3K13 ME3 MED30 MMP8 NEDD9 NNT OIP5 PDIA5 PSENEN RANBP2 SART1 WTAP
Column: pone.0123047.s003.xlsx-Table_S2_C5_CC_trt_5_-_trt_0-Unnamed_176

Genes (24): CHRNA2 CHRNA3 CHRNA6 CHRNB2 DYNLL1 FGF6 FOLR2 HIF1A IL15 KALRN KAT5 MCF2 MECR MED4 MMP9 NEFL NUP107 PAX8 PDIA6 PTGDS RANGAP1 SCLY SLU7 XPO1
Column: pone.0123047.s003.xlsx-Table_S2_C5_CC_trt_5_-_trt_0-Unnamed_177

Genes (24): CAVIN2 CCAR2 CHRNA3 CHRNA4 CHRNA7 CHRNB3 DYNLL2 FGF9 FOLR3 HIPK2 IL16 KATNA1 MCTP1 MED6 METAP1D MSMB NEFM NUP133 PDZD2 PHB1 QSOX1 RASSF9 SMAD2 XPO7
Column: pone.0123047.s003.xlsx-Table_S2_C5_CC_trt_5_-_trt_0-Unnamed_178

Genes (23): CHRNA4 CHRNA6 CHRNB2 CHRNB4 EDA FGFBP1 FRS2 HMGA1 IL17A KATNB1 KIF20B MCTP2 MED7 MFN2 MYOC NEK2 NUP153 PEX16 PHF12 RAB11A RER1 SEC23A SMAD4
Column: pone.0123047.s003.xlsx-Table_S2_C5_CC_trt_5_-_trt_0-Unnamed_179

Genes (22): CHRNA6 CHRNA7 CHRNB3 CHRND ECPAS ELP3 FGG FSHB HMGB2 IL17C KIN MED8 MGAT2 MIPEP NIN NUP160 PGAP1 PHF21A RAB14 RETSAT SERPINB6 SMARCA5
Column: pone.0123047.s003.xlsx-Table_S2_C5_CC_trt_5_-_trt_0-Unnamed_180

Genes (23): CHRNA7 CHRNB2 CHRNB4 CHRNE EMG1 FGL1 FUT1 HNRNPA0 IL1A KIF11 KLHL7 MEN1 MGST2 MTARC2 NDP NPM1 NUP214 PGS1 PITX2 RAB1B RHOT1 SERPINB8 SMARCB1
Column: pone.0123047.s003.xlsx-Table_S2_C5_CC_trt_5_-_trt_0-Unnamed_181

Genes (23): CHRNB2 CHRNB3 CHRND CIRSR EML1 FGL2 FUT3 HNRNPA1 IL1B KIF15 KPNA2 MGST3 MPV17 NIFK NOG NUDT21 NUP50 PHTF2 PMF1 RAB30 RHOT2 SERPINB9 SMARCC1
Column: pone.0123047.s003.xlsx-Table_S2_C5_CC_trt_5_-_trt_0-Unnamed_182

Genes (22): CHRNB3 CHRNB4 CHRNE CISD2 EML2 FUT4 HNRNPA2B1 IL1RN KIF1B KRR1 MLC1 MRPL10 NPY NUMA1 NUP54 PIGA PML RAB36 RPN1 SHMT1 SMARCC2 VEGFD
Column: pone.0123047.s003.xlsx-Table_S2_C5_CC_trt_5_-_trt_0-Unnamed_183

Genes (23): CHRNB4 CHRND CHRNG CKAP5 EPB41 FJX1 GAL3ST1 HNRNPC IL26 KIF20B MMD MORF4L2 MRPL12 NUCB1 NUP62 P3H4 PAFAH1B1 PIGB POLA1 RAB6A RPN2 SMARCD1 SOD1
Column: pone.0123047.s003.xlsx-Table_S2_C5_CC_trt_5_-_trt_0-Unnamed_184

Genes (23): CHRND CHRNE CLASP1 CLCA1 EPB41L2 FKTN GAL3ST4 HNRNPF IL27 KIF23 LMO4 MOGS MPG MRPL23 NUCB2 NUP88 PALLD PIGC POLH RASSF9 RTN1 SMARCE1 SPG21
Column: pone.0123047.s003.xlsx-Table_S2_C5_CC_trt_5_-_trt_0-Unnamed_185

Genes (22): CHRNE CHRNG CLCA2 CLIP1 EPB41L4B FLT1 GALK1 HNRNPH1 IL3 KIF25 MPHOSPH10 MPP1 MRPL32 NUP98 ORM1 PCGF5 PIGF POLI RBFOX1 RTN4 SNAPC4 SPHK1
Column: pone.0123047.s003.xlsx-Table_S2_C5_CC_trt_5_-_trt_0-Unnamed_186

Genes (23): CIRSR CLCA1 CLCA4 CLIP2 EPB42 FMOD GALNT3 HNRNPH2 IL32 KIF2C LRCH4 MPP2 MRE11 MRPL40 NUTF2 ORM2 PCM1 PIGG POLQ RER1 SCRN1 SP100 SPHK2
Column: pone.0123047.s003.xlsx-Table_S2_C5_CC_trt_5_-_trt_0-Unnamed_187

Genes (22): CISD2 CLCA2 CLCN1 CLOCK DMTN FRZB HNRNPK IL4 KIF3B LYAR MRPL41 MTMR3 MYBBP1A NXT1 OSM PIGH PKP1 POLR2A RGS19 SEC22A SPINK5 SPTBN4
Column: pone.0123047.s003.xlsx-Table_S2_C5_CC_trt_5_-_trt_0-Unnamed_188

Genes (23): CKAP5 CLCA4 CLCN5 CNST ERCC1 FSTL1 GBA2 HNRNPL IL5 KIF3C MARS2 MRPL42 MYO16 NCKAP1L OGDH PCSK1N PIGK PLK1 POLR2B RHOT1 SELP SQSTM1 SRSF2
Column: pone.0123047.s003.xlsx-Table_S2_C5_CC_trt_5_-_trt_0-Unnamed_189

Genes (23): CLASP1 CLCN1 CLCNKA COG1 ERCC4 FSTL3 HNRNPM IL5RA KIF4A MBTPS1 MRPL51 MYO6 NIPSNAP2 NMUR1 OPA1 PCSK2 PIGO PNN POLR2D RHOT2 SELENOS SRXN1 SUB1
Column: pone.0123047.s003.xlsx-Table_S2_C5_CC_trt_5_-_trt_0-Unnamed_190

Genes (23): CLCN5 CLCNKB CLIP1 COG2 ERCC6 FXYD6 GCG HNRNPR IL6 KIF5A MCM7 MRPL52 NAA15 NOS1 ORMDL1 PCSK5 PIGS POLB POLR2E RNF144A SENP2 STEAP2 SUDS3
Column: pone.0123047.s003.xlsx-Table_S2_C5_CC_trt_5_-_trt_0-Unnamed_191

Genes (23): CLCNKA CLDN1 CLIP2 COG3 CXCL8 ESPL1 GCLM GDF15 HNRNPU KIF5B MCRS1 MRPL55 NAA16 NR0B1 OSTC PCSK9 PIGT POLR2J PPP4R2 RPGR SERINC1 SUZ12 TACSTD2
Column: pone.0123047.s003.xlsx-Table_S2_C5_CC_trt_5_-_trt_0-Unnamed_192

Genes (23): CLCNKB CLDN3 CLOCK COG4 ESPN GCNT2 GDNF HNRNPUL1 IL9R KIF5C MDM2 MRPS10 NAP1L1 NRP2 OXA1L PGC PIGU POLR2L PRC1 SACM1L SGMS1 TAF1 TCP1
Column: pone.0123047.s003.xlsx-Table_S2_C5_CC_trt_5_-_trt_0-Unnamed_193

Genes (22): CLDN1 CLDN4 CNST COG5 CPQ EVPL GCNT3 GHRL HNRNPDL IMPG1 KIFAP3 MED1 MRPS11 NAP1L2 NT5E PCSK7 PIGV POLR3C PXN SCYL3 SGMS2 TAF10
Column: pone.0123047.s003.xlsx-Table_S2_C5_CC_trt_5_-_trt_0-Unnamed_194

Genes (23): CLDN3 CLEC1A COG1 COG6 EXOSC1 GGCX GLA HOXC10 IMPG2 KIFC3 MED11 MRPS12 NAP1L3 OAS2 PEX1 PIGY PLA2G3 POLR3G RABGAP1 SEC14L1 SLC2A4 TAF11 THY1
Column: pone.0123047.s003.xlsx-Table_S2_C5_CC_trt_5_-_trt_0-Unnamed_195

Genes (23): CLDN4 CLEC1B COG2 COG7 EXOSC10 GGPS1 GNLY HSPD1 INHA KLC1 MED12 MRPS15 NAP1L4 OAS3 PEX11A PIGZ PLA2R1 POLR3H RANBP9 SECTM1 SLC33A1 TAF12 TOM1
Column: pone.0123047.s003.xlsx-Table_S2_C5_CC_trt_5_-_trt_0-Unnamed_196

Genes (23): CLEC1A CLEC2B COG3 COG8 EXOSC9 GIP GPC1 HTATIP2 INHBA KLC2 MED13 MRPS16 NARF OLR1 PEX12 PKMYT1 PLG POLR3K RNF19A SGMS1 SLC9A6 TAF13 TOM1L1
Column: pone.0123047.s003.xlsx-Table_S2_C5_CC_trt_5_-_trt_0-Unnamed_197

Genes (23): CLEC1B CLEC2D COG4 COPS2 EZR GIPC1 GPHA2 IFI16 INSL4 KLHL2 MED14 MRPS18A NCBP1 OTOF PEX13 PLA2G2A PPARGC1A PRH2 RPGRIP1L SGMS2 SNUPN TAF2 TOP2B
Column: pone.0123047.s003.xlsx-Table_S2_C5_CC_trt_5_-_trt_0-Unnamed_198

Genes (23): ANOS1 CLEC2B CLEC4A COG5 COPS5 ELP1 FAM32A GNRH1 GPX3 KLHL20 MED16 MRPS18C NUCLEOLIN PDE4A PEX14 PLIN2 PPARGC1B PRR4 SAC3D1 SI SP140 TAF4 TPRKB
Column: pone.0123047.s003.xlsx-Table_S2_C5_CC_trt_5_-_trt_0-Unnamed_199

Genes (23): CLEC2D CLEC4M COG6 CPSF1 FARP1 GNRH2 GREM1 ILF2 KDSR KLHL4 MED17 MRPS21 NCOA6 PDLIM5 PEX16 PLOD2 PPIG PRSS2 SASS6 SLC30A5 SPCS1 TAF5 TSC1
Column: pone.0123047.s003.xlsx-Table_S2_C5_CC_trt_5_-_trt_0-Unnamed_200

Genes (22): CLEC4A CLEC5A COG7 FAU GOPC GRP IMP3 INTS11 KL KNTC1 MED18 MRPS22 NCR1 NHERF4 PEX19 PLOD3 PPP1R9B PRSS3 SLC35A1 SPINK5 TAF6 TSC2
Column: pone.0123047.s003.xlsx-Table_S2_C5_CC_trt_5_-_trt_0-Unnamed_201

Genes (22): CLEC4M CLPTM1 COG8 CPSF6 FBXO5 GP1BA GSN IMP4 KLK5 KPTN MED21 MRPS24 NDUFA13 PEX13 PEX2 PLP2 PRM1 PRSS8 SLC35A3 SREBF1 TAF6L UBQLN4
Column: pone.0123047.s003.xlsx-Table_S2_C5_CC_trt_5_-_trt_0-Unnamed_202

Genes (22): CLEC5A CMKLR1 COPS2 CSF2RB FGF18 GPR137B HABP2 ING2 KLK8 KRT1 MED22 MRPS28 NEK11 PEX3 PITPNM1 POMT1 PRM2 PSAP SLC35B2 SRP9 TAF7 UNC119
Column: pone.0123047.s003.xlsx-Table_S2_C5_CC_trt_5_-_trt_0-Unnamed_203

Genes (23): CLPTM1 CNGA1 COPS5 CTNNB1 FLNA GPR143 HAPLN1 INTS1 KRT15 LALBA MED23 MRPS31 NF2 PHB1 PKMYT1 POR PRPF31 PTHLH SHROOM1 SLC35B4 SRPRA TAF8 VCP
Column: pone.0123047.s003.xlsx-Table_S2_C5_CC_trt_5_-_trt_0-Unnamed_204

Genes (23): CMKLR1 CNPY2 CPSF1 CYB5R3 FLNB GRK5 HBEGF INTS10 KRT17 LAMA2 MED26 MRPS35 NFYA PHB2 PLCE1 PPIB PTBP1 PTN SHROOM2 SLC9A7 STEAP2 TAF9 VHL
Column: pone.0123047.s003.xlsx-Table_S2_C5_CC_trt_5_-_trt_0-Unnamed_205

Genes (23): CNGA1 CNR1 CYCS FMR1 GYG2 HDGF INTS11 INTS12 KGD4 KRT18 LAMA3 MED30 NFYB PIGA PLP2 PRNP PTF1A PVR SHROOM4 SMPD4 STIM1 TBP VPS26A
Column: pone.0123047.s003.xlsx-Table_S2_C5_CC_trt_5_-_trt_0-Unnamed_206

Genes (23): CNPY2 CNR2 CPSF6 DAD1 FOXC1 GYPA HPX INTS2 KRT19 LAMA4 MED4 MSRB2 NFYC PIGB PNPLA8 PSEN1 QSOX1 RB1 SIRT2 SNX17 STT3A TFIP11 VPS26B
Column: pone.0123047.s003.xlsx-Table_S2_C5_CC_trt_5_-_trt_0-Unnamed_207

Genes (23): CNR1 CNTN2 CSF2RB DBT FSCN1 GYS2 HTRA1 INTS3 KRT2 LAMB1 MED6 MSRB3 NHP2 PIGC POMGNT1 PSEN2 RBBP5 RBP4 SMC3 SPG21 STT3B THRAP3 VPS28
Column: pone.0123047.s003.xlsx-Table_S2_C5_CC_trt_5_-_trt_0-Unnamed_208

Genes (23): CNR2 CNTNAP1 CTNNB1 DCTN2 FSCN2 HAX1 HYAL1 INTS4 KRT3 LAMB2 MED7 MSTO1 PIGF PLPP1 PSENEN RBM14 REG3A SNU13 SORBS1 SRGN STX10 TIMM50 VPS35
Column: pone.0123047.s003.xlsx-Table_S2_C5_CC_trt_5_-_trt_0-Unnamed_209

Genes (23): CNTN2 COL17A1 CWC22 DCTN3 FSCN3 HIP1 IDE INTS5 KRT31 LAMC1 MED8 MTCH1 NKX2-1 PIGK PPIF PTGDS RBM39 REN SPTA1 STEAP2 SUMO1 TOPBP1 VPS4A
Column: pone.0123047.s003.xlsx-Table_S2_C5_CC_trt_5_-_trt_0-Unnamed_210

Genes (23): CNTNAP1 CORIN CYB5R3 DCX FXR1 HLA-B IFI30 INTS6 KRT5 LBP MEN1 MTERF1 NKX2-5 PIGO PPT1 PTN RELA RS1 SPTAN1 STIP1 SYNRG TOPORS WDFY1
Column: pone.0123047.s003.xlsx-Table_S2_C5_CC_trt_5_-_trt_0-Unnamed_211

Genes (23): COL17A1 CR1 CYCS DDB2 FYB1 HMGCS1 IFNA7 INTS7 KRT6A LCAT MTHFD1 NIFK NLRP5 PIGS PRKAR2A RAB14 RPA1 RTN3 SPTB STS TAPBP TRRAP XIAP
Column: pone.0123047.s003.xlsx-Table_S2_C5_CC_trt_5_-_trt_0-Unnamed_212

Genes (22): CORIN CRHR1 DAD1 DDOST GABARAPL2 HMOX1 IFNAR2 INTS8 LASP1 LECT2 MTHFD2 NOC4L PIGT PRKCA RCN1 RPAIN SCG2 SPTBN1 STX10 TMED10 TTF2 XRCC4
Column: pone.0123047.s003.xlsx-Table_S2_C5_CC_trt_5_-_trt_0-Unnamed_213

Genes (23): CR1 CRHR2 DBT DDX19B GAS2 HPS1 IGFALS INTS9 LATS1 LEP MORF4L2 MTIF2 NOL3 PIGU PRKCE RCN2 RPS19BP1 SCGB1D1 SPTBN2 STX16 TMED2 U2AF1 ZFP36
Column: pone.0123047.s003.xlsx-Table_S2_C5_CC_trt_5_-_trt_0-Unnamed_214

Genes (22): CRHR1 CSF1R DCTN2 DIS3 DRC4 HPS4 IGFBP1 IPO5 LATS2 LGALS3BP MPG MTIF3 NDC1 NOL4 PIGV PRKCZ RDH14 RSF1 SCGB1D2 SPTBN4 STX5 UBE2I
Column: pone.0123047.s003.xlsx-Table_S2_C5_CC_trt_5_-_trt_0-Unnamed_215

Genes (22): CRHR2 CSF2RA DCTN3 DMD GEMIN4 HSD17B3 IK IPO7 LCK LGALS7 MPHOSPH10 MTRF1 NOL6 PIGY PRSS21 RETSAT RTCA SCRG1 STAU1 SYNE1 TMPO XRCC6
Column: pone.0123047.s003.xlsx-Table_S2_C5_CC_trt_5_-_trt_0-Unnamed_216

Genes (22): CSF1R CSF2RB DCX DNAI2 GFAP HSD3B1 IL12A ISG20 LDB3 LGALS8 MRE11 MTX2 NOL8 PLP2 PSEN1 RINT1 RUVBL1 SCUBE1 SYNRG TBCC TMPRSS3 ZBTB16
Column: pone.0123047.s003.xlsx-Table_S2_C5_CC_trt_5_-_trt_0-Unnamed_217

Genes (22): CSF2RA CSF3R DDB2 DNALI1 GNL3 HSD3B2 IL12B IVNS1ABP LIMA1 LIPE MRPL10 MUL1 NOLC1 PMPCA PSG9 RNF139 RUVBL2 SDF2 TAPBP TBCD TMX1 ZNF148
Column: pone.0123047.s003.xlsx-Table_S2_C5_CC_trt_5_-_trt_0-Unnamed_218

Genes (22): CSF2RB CSPG4 DDOST DPM1 GRM7 HSP90B1 IL13RA2 JAZF1 LLGL1 LOXL2 MMUT MRPL12 NOM1 PNPLA8 PSMG1 RPL10 SAP18 SECTM1 TAS2R16 TBCE TPR ZNF281
Column: pone.0123047.s003.xlsx-Table_S2_C5_CC_trt_5_-_trt_0-Unnamed_219

Genes (22): CSF3R CSPG5 DDX19B DPM2 GSN HSPA13 IL15 JUN LMNB1 LTBP2 MRPL23 MYL10 NOP10 POMT1 PTGES RPN1 SAP30 SEMA3E TCHP TGOLN2 TRIM23 ZNF350
Column: pone.0123047.s003.xlsx-Table_S2_C5_CC_trt_5_-_trt_0-Unnamed_220

Genes (20): CSPG4 CTLA4 DDX23 DPM3 GYPC HTR4 IL16 KAT5 LTBP4 MRPL40 NAPG NOP14 PPOX PTGS1 RPN2 SCAF11 SEMA3F TMED10 TNNC1 TRIM27
Column: pone.0123047.s003.xlsx-Table_S2_C5_CC_trt_5_-_trt_0-Unnamed_221

Genes (21): CSPG5 CX3CR1 DDX25 DSN1 GYS2 HTT IL17A KDM5A LRPPRC LUM MRPL41 MT-ND1 NOP2 PRICKLE1 PXMP4 RSAD2 SEMG1 SETX SLC35G2 TNNI3 TUSC3
Column: pone.0123047.s003.xlsx-Table_S2_C5_CC_trt_5_-_trt_0-Unnamed_222

Genes (20): CTLA4 CXADR DDX6 DYNC1I1 H1-7 IAPP IL17C KIF20B LRRFIP1 LYZ MRPL42 NDUFA1 NOP56 PSEN1 RAB14 RTN1 SEMG2 TMEM43 TNNT2 UBQLN4
Column: pone.0123047.s003.xlsx-Table_S2_C5_CC_trt_5_-_trt_0-Unnamed_223

Genes (21): CX3CR1 CXCR2 DHX15 DYNC1LI2 IARS1 IL18 KIN LSP1 MACROH2A1 MAGEE1 MRPL51 NDUFA11 NOP58 PSEN2 RAB5B RTN4 SERPINA1 SLU7 TOP2A TRAPPC4 USO1
Column: pone.0123047.s003.xlsx-Table_S2_C5_CC_trt_5_-_trt_0-Unnamed_224

Genes (21): CXADR CXCR3 DHX8 DYNLL1 ICMT IL18BP KLHDC3 LYST MACROH2A2 MATN1 MRPL52 NDUFA13 NPAS2 PXMP4 RAP1GAP RTN4R SERPINA7 SMAD2 TPM1 TRIM23 VAMP4
Column: pone.0123047.s003.xlsx-Table_S2_C5_CC_trt_5_-_trt_0-Unnamed_225

Genes (21): CXCR2 CXCR4 DIS3 DYNLL2 HAP1 IDE IL1A KLHL7 MAP1A MATN3 MRPL55 NDUFA2 NPM1 QSOX1 RAPGEF3 RYR1 SFN SMAD4 TPM2 TSC2 VAPB
Column: pone.0123047.s003.xlsx-Table_S2_C5_CC_trt_5_-_trt_0-Unnamed_226

Genes (21): COXFA4 CXCR3 CXCR5 DKC1 EDF1 HAUS2 IGFALS IL1B KPNA1 MAP1B MBL2 MRPS10 NR6A1 RAB11FIP5 RAPGEF4 S100A1 SFRP1 SMARCA2 TPM3 TYR WTAP
Column: pone.0123047.s003.xlsx-Table_S2_C5_CC_trt_5_-_trt_0-Unnamed_227

Genes (21): CXCR4 CXCR6 DMD EED HDAC6 IK IL1RN KPNA2 MAP1S MEP1A MRPS11 NDUFA6 NSRP1 RAE1 RAPGEFL1 S100A7 SFRP4 SMARCA4 TPM4 UNC13B XPO1
Column: pone.0123047.s003.xlsx-Table_S2_C5_CC_trt_5_-_trt_0-Unnamed_228

Genes (21): CXCR5 CYB561 DNAI2 EEF1A1 HDAC8 IL13 IL2 KPNA3 MAP2 MEP1B MRPS12 NDUFA8 NSUN2 RAF1 RASGRP1 SEC22A SFRP5 SMARCA5 TPT1 USO1 XPO7
Column: pone.0123047.s003.xlsx-Table_S2_C5_CC_trt_5_-_trt_0-Unnamed_229

Genes (20): CXCR6 CYBB DNALI1 EEF1D HELLS IL13RA2 IL20 KPNB1 MAP3K11 MEPE MRPS15 NDUFA9 NUAK2 RANBP2 RASGRP4 SEC22C SHH SMARCB1 TPX2 VAMP4
Column: pone.0123047.s003.xlsx-Table_S2_C5_CC_trt_5_-_trt_0-Unnamed_230

Genes (20): CYB561 CYSLTR1 DPM1 EGFR HINT1 IL15 IL26 KRR1 MAP4 MFNG MRPS16 NDUFAB1 NUDT21 RANGAP1 RC3H2 SEC23A SLIT1 SMARCC1 TSC1 VAPB
Column: pone.0123047.s003.xlsx-Table_S2_C5_CC_trt_5_-_trt_0-Unnamed_231

Genes (20): CYBB DAG1 DPM2 EIF2A HIP1 IL17C IL27 LBR MAP7 MGP MRPS18A NDUFB6 NUFIP1 RASSF9 RDH16 SEC61B SLIT3 SMARCC2 TTK VPS45
Column: pone.0123047.s003.xlsx-Table_S2_C5_CC_trt_5_-_trt_0-Unnamed_232

Genes (20): CYSLTR1 DCBLD2 DPM3 EIF2B1 H4C16 IFNL1 IL26 LEMD3 MAPRE1 MIA MRPS18C NDUFS1 NUP54 RECK RER1 SEC62 SMARCD1 SMR3B TUBD1 YKT6
Column: pone.0123047.s003.xlsx-Table_S2_C5_CC_trt_5_-_trt_0-Unnamed_233

Genes (20): DAG1 DCLK1 DSN1 EIF2B2 HMGB1 IL3 INSL3 MAPT MMP10 MRPS21 NDUFS2 NUP98 P3H4 RETSAT RGS19 SEC63 SMARCD2 SOD1 TUBE1 ZFYVE1
Column: pone.0123047.s003.xlsx-Table_S2_C5_CC_trt_5_-_trt_0-Unnamed_234

Genes (18): DCBLD2 DDR1 DYNC1I1 EIF2B3 IL32 INSL4 LIG4 MARCKS MMP11 MRPS22 NDUFS3 NXF3 RHBDL1 RHOT1 SELENOS SMARCD3 SPN TUBG1
Column: pone.0123047.s003.xlsx-Table_S2_C5_CC_trt_5_-_trt_0-Unnamed_235

Genes (19): DCLK1 DDR2 DYNC1LI2 EIF2B4 HMGB2 IL36B IPO7 LMNB1 MARK1 MMP13 MRPS24 NDUFS4 OASL RHOT2 ROS1 SEMA3B SMARCE1 SRGN TUBGCP2
Column: pone.0123047.s003.xlsx-Table_S2_C5_CC_trt_5_-_trt_0-Unnamed_236

Genes (19): DDR1 DEGS1 DYNLL1 EIF2B5 HMGN1 IL37 IRS1 LMO4 MARK4 MMP2 MRPS28 NDUFS5 OGG1 RPL7A RPN1 SEMA4F SNAPC4 SST TUBGCP3
Column: pone.0123047.s003.xlsx-Table_S2_C5_CC_trt_5_-_trt_0-Unnamed_237

Genes (17): AGO1 DDR2 DRD1 DYNLL2 HSPB1 IL4 ITGB3BP MCF2 MMP20 MRPS35 NDUFS7 OIP5 RPN2 SCARB2 SP100 TAC1 TUBGCP4
Column: pone.0123047.s003.xlsx-Table_S2_C5_CC_trt_5_-_trt_0-Unnamed_238

Genes (19): DEGS1 DRD2 EDF1 EIF2S1 IFI16 IL5 JAKMIP1 KGD4 LRCH4 MEFV MMP3 NDUFS8 PARP1 RTN1 SELP SERINC1 SP140 TAC3 TUBGCP5
Column: pone.0123047.s003.xlsx-Table_S2_C5_CC_trt_5_-_trt_0-Unnamed_239

Genes (19): DRD1 DRD3 EED EIF2S2 ELP1 IL5RA JTB LRPPRC MID1 MMP7 MYBBP1A NDUFV1 PAX8 RTN4 SELPLG SERP1 SPTBN4 TCN2 TUBGCP6
Column: pone.0123047.s003.xlsx-Table_S2_C5_CC_trt_5_-_trt_0-Unnamed_240

Genes (19): DRD2 DRD4 EEF1A1 EIF3A IL6 ILF2 JUP LSM4 MMP8 MPZL2 MYO16 NFS1 PHB1 SCRN1 SEMA4F SET SRSF10 TGFB1 UPP2
Column: pone.0123047.s003.xlsx-Table_S2_C5_CC_trt_5_-_trt_0-Unnamed_241

Genes (19): DRD3 DSCAM EEF1D EIF3B IL6R IMP3 KARS1 LSM6 MMP9 MSN MYO6 NIPSNAP1 PHF12 SDHA SGMS1 SHANK1 SRSF12 TGFBI UXT
Column: pone.0123047.s003.xlsx-Table_S2_C5_CC_trt_5_-_trt_0-Unnamed_242

Genes (19): DRD4 EBP EFTUD2 EIF3C IL7 IMP4 KDELR1 LYAR MSMB MTSS1 NAA15 NLRP5 PHF21A SDHD SIGLEC6 SLC27A2 SRSF2 TNFAIP2 VIM
Column: pone.0123047.s003.xlsx-Table_S2_C5_CC_trt_5_-_trt_0-Unnamed_243

Genes (19): CXCL8 DSCAM ECEL1 EGFR EIF3D INA KIF5A MATR3 MUC2 MYH10 NAA16 NME4 PITX2 SEC22A SLC11A1 SLC27A5 SUB1 TPT1 ZW10
Column: pone.0123047.s003.xlsx-Table_S2_C5_CC_trt_5_-_trt_0-Unnamed_244

Genes (18): EBP EDNRA EIF2A EIF3E IL9R INCENP KL MCM3 MUC5AC MYH6 NAP1L1 NNT PMF1 SELP SLC12A1 SLC33A1 SUDS3 UTP11
Column: pone.0123047.s003.xlsx-Table_S2_C5_CC_trt_5_-_trt_0-Unnamed_245

Genes (18): ECEL1 EDNRB EIF2B1 EIF3F IMPG1 ING2 KLK12 MCM7 MYH7 MYOC NAP1L2 NR3C1 PML SELENOS SLC12A2 SLC36A1 SUZ12 UTS2
Column: pone.0123047.s003.xlsx-Table_S2_C5_CC_trt_5_-_trt_0-Unnamed_246

Genes (17): EDNRA EFNA1 EIF2B2 EIF3H IMPG2 KLHL27 KREMEN1 MCRS1 MYH9 NAP1L3 NT5M PNMA1 SENP2 SLC12A3 SLC9A6 SYMPK VEGFA
Column: pone.0123047.s003.xlsx-Table_S2_C5_CC_trt_5_-_trt_0-Unnamed_247

Genes (18): EDNRB EFNA3 EIF2B3 EIF3I INHA IQGAP1 KTN1 MDM2 MYL2 NAP1L4 NDP OAT PNO1 SERINC1 SLC12A4 SLMAP TAF1 VTN
Column: pone.0123047.s003.xlsx-Table_S2_C5_CC_trt_5_-_trt_0-Unnamed_248

Genes (18): EFNA1 EFNA4 EIF2B4 EIF3J INHBA IQGAP2 LAMP1 MED1 MYL3 NARF NID2 OGDH POLA1 SGMS1 SLC12A6 SMPD4 TAF10 VWC2
Column: pone.0123047.s003.xlsx-Table_S2_C5_CC_trt_5_-_trt_0-Unnamed_249

Genes (18): EFNA3 EFNB1 EIF2B5 EIF4A1 INHBB IVL LAMP2 MED11 MYL4 NCBP1 NOG OPA1 POLH SGMS2 SLC13A2 SOAT1 TAF11 WFDC12
Column: pone.0123047.s003.xlsx-Table_S2_C5_CC_trt_5_-_trt_0-Unnamed_250

Genes (18): AGO1 EFNA4 EFNB2 EIF4A2 INHBC JUN LCT MED12 MYL5 NPY NUCLEOLIN OXA1L POLI SLC14A2 SLC17A5 SPCS1 TAF12 WFDC2
Column: pone.0123047.s003.xlsx-Table_S2_C5_CC_trt_5_-_trt_0-Unnamed_251

Genes (18): EFNA5 EFNB3 EIF2S1 EIF4B INSL3 JUNB LEMD3 MED13 MYL6 NCOA6 NUCB1 OXCT1 POLQ SLC15A1 SLC25A1 SPINK5 TAF13 WNT2B
Column: pone.0123047.s003.xlsx-Table_S2_C5_CC_trt_5_-_trt_0-Unnamed_252

Genes (18): ADGRE1 EFNB1 EIF2S2 EIF4E INSL4 JUND LHB MED14 MYL6B NCR1 NUCB2 OXCT2 POLR1C SLC16A1 SLC25A11 SREBF1 TAF2 WNT5A
Column: pone.0123047.s003.xlsx-Table_S2_C5_CC_trt_5_-_trt_0-Unnamed_253

Genes (18): ANOS1 EFNB2 EIF3A EIF4G1 ENG KALRN LILRB2 MED16 MYL9 NDUFA13 ODAM OXSM POLR1E SLC16A2 SLC25A15 SRP68 TAF4 YARS1
Column: pone.0123047.s003.xlsx-Table_S2_C5_CC_trt_5_-_trt_0-Unnamed_254

Genes (17): EFNB3 EIF3B EIF4G2 ENPEP KATNA1 KDSR LMOD1 MED17 MYL11 NDUFAB1 OPTC PC POLR2A SLC16A3 SLC25A22 SRP9 TAF5
Column: pone.0123047.s003.xlsx-Table_S2_C5_CC_trt_5_-_trt_0-Unnamed_255

Genes (16): ADGRE1 EIF3C EIF4G3 ENPP2 KATNB1 KIRREL3 MED18 MYO18B NDUFS1 ORM1 PCCB POLR2B SLC16A4 SLC25A3 SRPRA TAF6
Column: pone.0123047.s003.xlsx-Table_S2_C5_CC_trt_5_-_trt_0-Unnamed_256

Genes (17): ECPAS EIF3D EIF4H ENG ENPP3 KL LRP1 MED21 MYO1A NEK11 ORM2 PCK2 POLR2D SLC16A5 SLC25A6 SSR1 TAF6L
Column: pone.0123047.s003.xlsx-Table_S2_C5_CC_trt_5_-_trt_0-Unnamed_257

Genes (17): EIF3E EIF5A ENPEP ENTPD1 KIF11 KLK10 LRP12 MED22 MYO1C NF2 OSM PDF POLR2E SLC16A6 SLC2A4 SSR2 TAF7
Column: pone.0123047.s003.xlsx-Table_S2_C5_CC_trt_5_-_trt_0-Unnamed_258

Genes (17): EIF3F ELL2 ENPP2 EPGN KIF15 KLK13 LTC4S MED23 MYO3A NFS1 PCSK1N PDHA1 POLR2J SLC16A7 SLC33A1 STAU1 TAF8
Column: pone.0123047.s003.xlsx-Table_S2_C5_CC_trt_5_-_trt_0-Unnamed_259

Genes (17): EIF3H ELP2 ENPP3 EPHA1 KIF1B KLK4 LTK MED26 MYO6 NFYA PCSK2 PDK1 POLR2L SLC16A8 SLC9A6 STIM1 TAF9
Column: pone.0123047.s003.xlsx-Table_S2_C5_CC_trt_5_-_trt_0-Unnamed_260

Genes (17): EIF3I ELP3 ENTPD1 EPHA2 KIF20B KLK5 LY6D MED30 MYO9B NFYB PCSK5 PDK3 POLR3C SLC17A1 SNUPN STS TBP
Column: pone.0123047.s003.xlsx-Table_S2_C5_CC_trt_5_-_trt_0-Unnamed_261

Genes (17): EIF3J ELP4 EPGN EPHA3 KIF22 KLK6 LYVE1 MED4 MYOM1 NFYC PCSK9 PDK4 POLR3G SLC17A2 SPCS1 STT3A TDG
Column: pone.0123047.s003.xlsx-Table_S2_C5_CC_trt_5_-_trt_0-Unnamed_262

Genes (17): EIF4A1 EML1 EPHA1 EPHA4 GATB KIF23 KLK8 MADCAM1 MED6 MYOT NHP2 PGC POLR3H SLC17A3 SPINK5 STT3B TFIP11
Column: pone.0123047.s003.xlsx-Table_S2_C5_CC_trt_5_-_trt_0-Unnamed_263

Genes (17): CPQ EIF4A2 EML2 EPHA2 EPHB1 KIF25 LALBA MAEA MED7 NARF PGS1 POLR3K SLC17A4 SNU13 SREBF1 STX18 THRAP3
Column: pone.0123047.s003.xlsx-Table_S2_C5_CC_trt_5_-_trt_0-Unnamed_264

Genes (17): EIF4B EPAS1 EPHA3 EPHB3 KIF2C LAMA2 MAL MED8 NDE1 NKX2-1 PHB1 PI3 POP1 SLC17A5 SRP9 STX8 TIMM50
Column: pone.0123047.s003.xlsx-Table_S2_C5_CC_trt_5_-_trt_0-Unnamed_265

Genes (17): EIF4E EPB41 EPHA4 EPHB4 KIF3B LAMA3 MAN1A1 MEN1 NEB NKX2-5 PHB2 PLA2G3 POP7 SLC18A2 SRPRA SV2A TOP1
Column: pone.0123047.s003.xlsx-Table_S2_C5_CC_trt_5_-_trt_0-Unnamed_266

Genes (17): EIF4G1 EPHB1 EPOR ERC1 KIF3C LAMA4 MAN1A2 NEDD9 NIFK NLRP5 PIN4 PLA2R1 PPARGC1A SLC18A3 STEAP2 SYVN1 TOP2A
Column: pone.0123047.s003.xlsx-Table_S2_C5_CC_trt_5_-_trt_0-Unnamed_267

Genes (16): EIF4G2 EPHB3 ERBB3 ERCC1 KIF4A LAMB1 MAN1B1 NEFL NOC4L PINK1 PLG PPARGC1B SLC19A1 STIM1 TAP2 TOP2B
Column: pone.0123047.s003.xlsx-Table_S2_C5_CC_trt_5_-_trt_0-Unnamed_268

Genes (17): EIF4G3 EPHB4 ERBB4 ERCC2 KIF5A LAMB2 MAP3K12 MORF4L2 NEFM NOL3 PITRM1 POSTN PPIG SLC1A1 STT3A TAPBP TOPBP1
Column: pone.0123047.s003.xlsx-Table_S2_C5_CC_trt_5_-_trt_0-Unnamed_269

Genes (17): EIF4H EPOR ERCC3 EREG KIF5B LAMC1 MAP3K13 MPG NEK2 NOL4 PMAIP1 PPP1R9B PRELP SLC1A2 STT3B TAS2R16 TOPORS
Column: pone.0123047.s003.xlsx-Table_S2_C5_CC_trt_5_-_trt_0-Unnamed_270

Genes (17): EIF5A ERBB3 ERCC4 EVI2B KIF5C LBP MAP4K2 MPHOSPH10 NF2 NOL6 PMPCA PRH2 PRM1 SLC1A3 STX10 THY1 TP53
Column: pone.0123047.s003.xlsx-Table_S2_C5_CC_trt_5_-_trt_0-Unnamed_271

Genes (17): ELL2 ERBB4 ERCC5 F2R KIFAP3 LCAT MCF2 MRE11 NIN NOL8 POLG PRM2 PRR4 SLC1A4 SUMO1 TM7SF2 TP53BP1
Column: pone.0123047.s003.xlsx-Table_S2_C5_CC_trt_5_-_trt_0-Unnamed_272

Genes (17): ELP2 ERCC6 EREG F2RL1 KIFC3 LECT2 MCTP1 MRPL19 NOLC1 NPM1 POLG2 PRPF31 PRSS2 SLC1A5 SURF1 TMBIM6 TRIM27
Column: pone.0123047.s003.xlsx-Table_S2_C5_CC_trt_5_-_trt_0-Unnamed_273

Genes (17): ELP3 ERCC8 EVI2B F2RL2 KLC1 LEP MCTP2 MSH2 NOM1 NUDT21 POLRMT PRSS3 PTBP1 SLC1A6 SYNRG TMEM117 TRRAP
Column: pone.0123047.s003.xlsx-Table_S2_C5_CC_trt_5_-_trt_0-Unnamed_274

Genes (17): ELP4 ESPN F2R F2RL3 KLC2 LGALS3BP MDM2 MSH3 NOP10 NUMA1 PPOX PRSS8 PTF1A SLC20A2 TAMM41 TMEM50A TTF2
Column: pone.0123047.s003.xlsx-Table_S2_C5_CC_trt_5_-_trt_0-Unnamed_275

Genes (17): EMG1 EXOSC3 F2RL1 FADS2 KLHDC3 LGALS7 MED22 MSH6 NOP14 PAFAH1B1 PRDX5 PSAP RB1 SLC22A1 TAPBP TMEM50B U2AF1
Column: pone.0123047.s003.xlsx-Table_S2_C5_CC_trt_5_-_trt_0-Unnamed_276

Genes (17): EML1 EXOSC7 F2RL2 FASLG KLHL2 LGALS8 MEP1A MYBBP1A NOP2 PALLD PRELID1 PTHLH RBBP5 SLC22A13 TIMM10 TMEM98 UBE2I
Column: pone.0123047.s003.xlsx-Table_S2_C5_CC_trt_5_-_trt_0-Unnamed_277

Genes (17): EML2 EZH2 F2RL3 FCAR KLHL20 LIPE MERTK MYO16 NOP56 PARVG PSEN1 PTN RBM14 SLC22A14 TIMM13 TMPRSS3 WDHD1
Column: pone.0123047.s003.xlsx-Table_S2_C5_CC_trt_5_-_trt_0-Unnamed_278

Genes (17): EPAS1 FADS2 FAM186B FCER1A KLHL4 LOXL1 MGAT2 MYO6 NOP58 PCGF5 PTGES2 PVR RBM39 SLC22A2 TIMM17A TMTC2 WDR4
Column: pone.0123047.s003.xlsx-Table_S2_C5_CC_trt_5_-_trt_0-Unnamed_279

Genes (17): CAVIN1 EPB41 FASLG FBXL4 FCER1G KLHL7 LOXL2 MGST2 NAA15 NPAS2 PCM1 QSOX1 RBPJ SLC22A3 TIMM17B TMX1 WRN
Column: pone.0123047.s003.xlsx-Table_S2_C5_CC_trt_5_-_trt_0-Unnamed_280

Genes (17): EPM2A FBXO7 FCAR FCER2 KNTC1 LOXL3 MGST3 NAA16 NPM1 PDLIM5 PTS RAB35 RELA SLC22A6 TIMM23 TOR1A XPO1
Column: pone.0123047.s003.xlsx-Table_S2_C5_CC_trt_5_-_trt_0-Unnamed_281

Genes (17): ERC1 FCER1A FFAR1 FGA KPTN LPL MLC1 NAP1L1 NR3C1 PKD2 RAB11FIP5 RBP4 REXO4 SLC22A7 TIMM50 TPD52 XRCC6
Column: pone.0123047.s003.xlsx-Table_S2_C5_CC_trt_5_-_trt_0-Unnamed_282

Genes (17): ERCC1 FCER1G FFAR2 FGB KRR1 LTBP2 MLN NAP1L2 NR6A1 PKHD1 RAF1 REG3A RPA1 SLC22A8 TIMM8B TPST2 YEATS4
Column: pone.0123047.s003.xlsx-Table_S2_C5_CC_trt_5_-_trt_0-Unnamed_283

Genes (17): ERCC2 FCER2 FFAR3 FGG KRT1 LTBP4 MMD NAP1L3 NSRP1 PKP1 REN RHOT1 RPAIN SLC23A1 TIMM9 TRAM1 ZBTB16
Column: pone.0123047.s003.xlsx-Table_S2_C5_CC_trt_5_-_trt_0-Unnamed_284

Genes (17): ERCC3 FFAR1 FGFR1 FGL1 KRT15 LUM MOBP NAP1L4 NSUN2 PLK1 RHOT2 RNH1 RPF1 SLC23A2 TMED10 TRPC4AP ZNF148
Column: pone.0123047.s003.xlsx-Table_S2_C5_CC_trt_5_-_trt_0-Unnamed_285

Genes (17): EMC2 ERCC4 FFAR2 FGFR3 FGL2 KRT17 LYZ MOGS NARF NUAK2 PNN RPL11 RS1 SARDH SLC24A1 TMED2 ZNF281
Column: pone.0123047.s003.xlsx-Table_S2_C5_CC_trt_5_-_trt_0-Unnamed_286

Genes (17): ERCC5 FFAR3 FGFR4 FIGLA KRT18 MAGEE1 MPP1 NBN NDC1 NUDT21 POLB RPL3 RTN3 SARS2 SLC26A2 TUSC3 ZNF350
Column: pone.0123047.s003.xlsx-Table_S2_C5_CC_trt_5_-_trt_0-Unnamed_287

Genes (17): ERCC6 FGFR1 FLT1 FOXE3 KRT19 MATN1 MPP2 NCBP1 NUFIP1 PPL RPL35 SCG2 SCO1 SLC26A3 TMPRSS3 TXNDC5 ZNF638
Column: pone.0123047.s003.xlsx-Table_S2_C5_CC_trt_5_-_trt_0-Unnamed_288

Paper: PMC4386824 (part 39 of 41)
